Paper: PMC5928241 (part 2 of 2)
Gene lists read by software from the paper's tables and supplementary files (Rummagene). Names were converted to human gene symbols, whatever the organism studied; row order is not kept.

Column: 41598_2018_24755_MOESM2_ESM.xlsx-Xray_sig-Unnamed_11
Caption: was moderately associated with dose of 56Fe ions (849 hypermethylated; 86 hypomethylated, p < 0.00**1**)  Supplemental Table 1
Genes (890): A1BG AADACL4 AAR2 ABCA13 ABLIM2 ABR ABRAXAS2 ABT1 ACHE ACKR5 ACSF3 ACTBL2 ACTN1 ADAM2 ADAM32 ADAM33 ADCK2 ADGRA1 ADGRB1 ADGRB2 ADGRD1 AGAP1 AGO2 AKAP1 ALAS1 ALCAM ALDH3A1 ALG10B ALOX5 ALOX5AP ALPK1 AMOTL1 ANK1 ANKFY1 ANKK1 ANKRD11 ANKRD17 ANKS1A AP1B1 AP2A2 AP2M1 APOB APOOL ARHGAP23 ARHGAP25 ARHGEF1 ARHGEF6 ARIH2 ARMCX3 ARNT ARSI ART5 ASPG ATAD2B ATF1 ATF6B ATF7IP2 ATP11A ATP4A ATP5F1B ATXN7L3B B4GALNT3 B4GALNT4 B4GALT7 B9D1 BABAM1 BAHCC1 BAZ1B BCAS3 BCOR BEGAIN BEND3 BEX4 BICD2 BIN3 BIRC7 BLCAP BMP2K BMPR1B BMX BORCS7 BRINP2 BRMS1 BTNL8 BTRC C11orf21 C19orf25 C1GALT1C1 C1QTNF12 C1orf115 CA5A CABYR CACNA1C CACNA1H CACNA2D1 CACNA2D2 CACNG4 CACNG5 CADPS2 CALCOCO1 CAMK2G CAMKK1 CARMIL1 CARS2 CASTOR2 CASZ1 CATSPER2 CAVIN2 CBFA2T3 CBX1 CBX6 CBX8 CCDC12 CCDC121 CCDC188 CCDC28B CCDC40 CCDC57 CCNQ CD247 CD53 CD63 CD81 CDC42BPB CDC42EP4 CDH15 CDH22 CDHR5 CDYL CEPT1 CFAP161 CFAP46 CFAP58 CFAP77 CFC1 CHCHD10 CHCHD4 CHI3L1 CHLSN CHORDC1 CHRDL2 CHRM3 CHRNA2 CHRNA4 CIDEC CIRSR CLCN5 CLDN7 CLEC16A CLMP CLU CNNM3 CNTN4 CNTNAP2 COA1 COL1A2 COL5A1 COL6A1 COL9A2 COLEC10 COLEC11 COMT COPB1 COPS7A COQ8A COX14 CPB1 CPT1A CRACR2B CRADD CRKL CROCC CSMD2 CTBP2 CXCR4 CXorf58 CYBRD1 CYP27C1 CYP2D7 DACH1 DACH2 DACT2 DAZAP2 DCDC1 DCLK2 DCT DCTN1 DCUN1D2 DDR1 DDX54 DENND2B DEXI DGKH DGKK DIMT1 DIP2C DLG4 DLK1 DLL3 DMXL1 DNAH14 DNAH17 DNAJB6 DNAJC10 DNASE1 DNHD1 DOCK2 DOK3 DOK6 DSCC1 DTWD2 DUSP2 DVL1 DYNC2H1 DYNLT3 DYNLT5 DZIP1L EBF3 EBP EDN3 EFCAB11 EFCAB14 EGFLAM EHBP1 EIF3F ELF4 ELMO1 ELMO2 ELOVL2 EMX1 ENPP2 EP300 EPB41L3 EPB41L4B EPB42 EPHA4 EPHB4 ERBIN ERGIC1 ERI3 ERN2 ESPNL ETNK1 ETNK2 EVA1C F7 FAAP100 FAM163A FAM181B FAM20C FAM3A FAM50B FAM53A FAM53B FAM90A1 FANK1 FAT1 FATE1 FBLN2 FBRSL1 FBXL13 FBXO34 FGFR1 FGFR4 FHL3 FLRT2 FLVCR1 FLYWCH1 FMR1NB FN3K FNTA FOXK1 FREM2 FURIN GABBR1 GALNT17 GALNT9 GALR1 GAPDH GASK1A GCLC GGA3 GH2 GINS4 GLCCI1 GLI2 GLIS1 GLRA1 GMPR GNAQ GNL1 GNS GOLGA3 GOPC GOSR2 GP5 GPR132 GPR151 GPR18 GPR20 GPR45 GPR6 GRM4 GRM6 GSC GSE1 GTPBP4 GTSE1 GUCY2F GYS1 H2AC25 H6PD HAAO HACD3 HAND2 HAUS7 HAVCR1 HBM HDAC4 HERC3 HES5 HHIPL1 HIC1 HIKESHI HIP1 HIVEP3 HK3 HLA-A HLA-DPB1 HLA-E HLF HMGB2 HMGB3 HNRNPM HOXA11 HOXB3 HOXB9 HOXD10 HPCA HPCAL1 HSPB6 HSPBAP1 HTATSF1 HTT IBSP IDH3B IDH3G IDS IFT38 IGF1R IGF2R IGFBP2 IGFBP3 IL13RA1 IL34 IL6ST INPP5A INTS15 INTS4 IPMK IRX2 ISL2 ITGB4 ITLN1 ITPKB ITPRIP JAG2 JAM3 JAZF1 JPH4 JUP KALRN KANSL3 KATNAL1 KCNA1 KCNAB2 KCNH1 KCNQ1 KCNQ3 KCTD5 KIAA0825 KIAA0930 KIAA1549L KIF25 KIF26A KIFAP3 KLF15 KLHDC4 KLHL15 KLHL21 KLHL29 KLHL34 KLK4 KNDC1 KRT78 KRTAP5-11 L1TD1 LACRT LAMA2 LAMC1 LAMP1 LARP1 LARP4B LCE2B LDB2 LEUTX LGI4 LHFPL3 LILRB4 LIME1 LIMS1 LIMS2 LMAN1L LMAN2L LMF1 LMO1 LMO7 LMX1B LOC728392 LPAR3 LPAR6 LRP1 LRP2 LRP5 LRRC37A3 LRRC43 LRRC47 LRRC49 LRRC66 LRRC74A LRRC8C LRRFIP1 LRRK1 LRWD1 LSR LYG1 LZTS2 MAD1L1 MAEA MAFB MAMLD1 MAMSTR MAP1LC3A MAP4K3 MAPK10 MBD3 MBP MC5R MCC MCF2L MCM9 MCOLN3 MCRIP2 MDH2 ME3 MEAK7 MECOM MED24 MEIS2 MEX3D MGAT1 MGRN1 MICALL2 MICB MID1 MID1IP1 MLLT1 MME MMEL1 MMP11 MMP17 MN1 MORF4L2 MOV10 MPIG6B MRPL33 MSH3 MSX1 MT1A MTIF3 MUC4 MYH11 MYH14 MYL5 MYMK MYO16 MYO1C MYO5C MYT1L NAA10 NABP2 NADK NALF2 NAV2 NAXD NCOR2 NCR2 NDUFC1 NELL2 NENF NEURL4 NFATC2 NFIB NGF NHSL3 NIPA1 NIPSNAP2 NKX6-2 NLRP2 NOC4L NOTCH4 NPAS3 NPNT NR1D1 NR1H2 NRAS NSD1 NSG2 NSUN2 NTF4 NTHL1 NUDT1 NUP205 NXPH1 NYAP1 OBSCN ODAD3 OLFM1 ONECUT3 OPHN1 OR4K1 OSBPL5 OSBPL7 OSR1 P2RX5 P2RY1 P3H2 PABPN1L PACS2 PACSIN1 PALD1 PALM PAOX PAPSS2 PARD3 PARD3B PARP11 PARP4 PASK PATJ PBX3 PC PCBP3 PCCA PCDH1 PCDH19 PCDHA8 PCDHB5 PCDHGA3 PCNT PCNX1 PCSK6 PCSK9 PDE4A PDE4B PDE4D PDGFA PDGFD PECR PEG10 PENK PEX2 PGD PHC2 PHETA2 PHF13 PIK3C2A PIK3CA PITX2 PIWIL1 PLA2G4E PLAUR PLCD1 PLCH2 PLIN5 PLK4 PLPP4 PLTP PNMA2 PNPLA6 POLR2H POTEA POU3F2 PPFIBP2 PPL PPP1R14A PPP1R16A PPP1R16B PPP1R2 PPP1R3E PPP1R9B PPP2R2A PPP2R2D PPP2R5B PPY PRF1 PRKCZ PRKD2 PRKRIP1 PRLHR PRNP PRRG1 PRSS8 PRXL2B PSG9 PSMB6 PTCHD1 PTPN13 PTPRG PTPRN2 PTPRO PTPRQ PURA PXN PYDC2 R3HCC1L R3HDM1 RAB1B RAB30 RAB3GAP2 RAB40C RACGAP1 RAD18 RAD51C RAE1 RAF1 RANBP2 RAP1B RARRES2 RASSF7 RAVER1 RBFOX3 RBM17 RBM19 RBP3 RBP5 RBPJL RBX1 RCN1 RECQL5 RFPL4A RGMA RHBDF1 RILP RIMBP2 RIPK1 RIPOR1 RNASEH2A RNF19B RPE RPL19 RPL36A-HNRNPH2 RPLP2 RPS6KA1 RPS6KA6 RPTOR RRAS2 RUNX1 RUNX3 RXRA RYR2 S100A6 SCML1 SCN2B SCUBE2 SDK1 SEMA4D SEMA6B SERPINB1 SERPINB13 SERPINB6 SETD1B SFMBT2 SFXN5 SH2D4B SH3BP4 SH3GLB1 SHROOM4 SIAH2 SIK1 SIX3 SLC12A7 SLC16A3 SLC20A2 SLC25A1 SLC25A24 SLC25A26 SLC26A9 SLC29A2 SLC2A7 SLC36A2 SLC38A2 SLC43A3 SLC45A1 SLC45A4 SLC4A2 SLC4A4 SLC6A15 SLC6A6 SLC71A2 SLFN12 SMAD3 SMAD9 SMARCD3 SMIM14 SMIM29 SNAI2 SNED1 SNRK SNRPN SNTG1 SNUPN SNX29 SORCS3 SOX11 SOX14 SOX18 SOX2 SP5 SPAG17 SPDYE3 SPECC1L SPON2 SPTB SPTBN1 SPTY2D1 SRGAP3 SS18L1 SSBP3 SSC4D SSTR1 SSU72 SSX2IP ST6GAL2 ST6GALNAC2 ST6GALNAC6 STARD3 STAT5B STAU2 STIP1 STK10 STK32C STK38L STPG1 STRIT1 SULT2B1 SUN1 SUPT20HL2 SURF4 SUSD4 SVIL SYN1 SYNE2 SYNGAP1 TACC2 TACC3 TAF1B TAF3 TAF7 TAFA4 TANC1 TAPBP TBATA TBC1D22A TBC1D25 TBC1D9B TBCD TBCK TBXT TCAIM TCERG1L TCF23 TDRP TECR TECTA TEKT2 TENM4 TENT5C TERT TEX29 TEX30 TFCP2L1 TGFA THEM6 THRB TK1 TLX1 TLX3 TMC8 TMED3 TMEM190 TMEM240 TMEM74B TNN TNNT3 TNRC18 TNXB TONSL TOP1MT TOR3A TPD52 TPH2 TPRG1 TPSD1 TRA2B TRIB2 TRIM15 TRIM60 TRIOBP TRPA1 TSPEAR TTC5 TTC7A TTC9 TTLL12 TUB TUBB8 UBA1 UBD UBE2G2 UBE2V2 UBE4B UCHL1 UCK2 UGT1A3 UHRF1 ULK1 UNC45A UNC5A UNCX UPK1A UPRT URAD USP48 UTP14A UTS2B VARS1 VAX2 VCF2 VCPIP1 VDR VIPR2 VMA21 VMO1 VPS33A VSTM2A VSTM2B VSX2 VWA5B1 WAS WDR90 WEE1 WNT11 WNT9A WWC3 XIAP XKR6 YWHAH ZC3H7B ZCWPW1 ZDHHC11 ZFAND3 ZFR2 ZIC1 ZMYND11 ZMYND8 ZNF155 ZNF175 ZNF208 ZNF550 ZNF554 ZNF608 ZNF648 ZNF674 ZNF711 ZNF713 ZNF728 ZNF777 ZSCAN4 ZSCAN5A

Column: 41598_2018_24755_MOESM2_ESM.xlsx-Sheet1-AADACL4
Caption: was moderately associated with dose of 56Fe ions (849 hypermethylated; 86 hypomethylated, p < 0.00**1**)  Supplemental Table 1
Genes (733): ABHD16A ABHD5 ABR ACHE ACOT11 ACTL9 ACTR1A ACTR3C ADAM12 ADAMTS16 ADARB2 ADGRB3 ADM ADM5 ADRA2A AFAP1 AFDN AGAP1 AGAP2 AGAP5 AGBL4 AGER AHDC1 AJAP1 AKR1A1 ALDH1A2 ALDH3B2 ALKBH2 ALX1 AMER2 AMOTL2 ANKRD30BL ANXA8 AP1G1 AP1S2 AP2S1 APBA1 APBA2 APCDD1 APOBEC3A_B APOD AQP12B AREG ARHGEF7 ARHGEF9 ARID5A ARID5B ARL2BP ARMC9 ARMCX2 ARSG ASIC2 ASPH ASRGL1 ATAD5 ATCAY ATG13 ATL3 ATP11A ATP6V1H B3GNT7 BAHCC1 BATF BCL9L BDH1 BEND4 BICD1 BOLA2 BPGM BPI BRD8 BRSK1 BSDC1 BSN BSX BTNL2 C10orf53 C12orf75 C14orf180 C1GALT1C1 C1QL2 C1QTNF3 C1QTNF8 C1RL C1orf94 C4orf51 CABYR CACNB4 CADM2 CALD1 CALM1 CAPN11 CARNS1 CBFB CBX2 CBX6 CBX8 CCAR2 CCDC120 CCDC142 CCDC154 CCDC169-SOHLH2 CCDC197 CD300C CD40 CD83 CDC14A CDC25B CDHR3 CDK5R2 CDKL3 CDYL CEL CEP70 CFAP161 CFAP20DC CFAP410 CFAP61 CGB8 CGREF1 CHAF1B CHD2 CHRM2 CILP2 CLDN6 CLHC1 CLIC5 CLMN CLN6 CLXN CNOT4 COL11A2 COL13A1 COL14A1 COL19A1 COL4A1 COL5A1 COMMD6 COX10 COX20 CPEB3 CPNE7 CPT1C CR2 CREB3L1 CRNKL1 CRPPA CRTC2 CSMD1 CST11 CTDP1 CTDSP2 CTSV CTTN CUL1 CWC25 CXCL12 CXCL14 CYP2R1 DAB1 DAD1 DDAH2 DDX46 DDX47 DDX54 DDX60 DGKD DGKI DHH DNAAF4 DNAH3 DNAH7 DNAJC9 DNAL1 DOCK2 DOCK9 DPP8 DRC12 DST DTNA DUOX2 DUOXA1 DUSP22 DUSP26 EBF3 ECI2 EEF1B2 EEIG2 EFCAB14 EFNA5 EGR4 EIF1B EIF3H EIF3J EIF4E1B EIF5A2 ELN ELOVL3 EMC8 EMID1 EML4 EMSY ENPEP EPC2 EPN2 EPPIN ERCC8 ERGIC1 ERO1B ETV1 ETV3 EVPLL EXD3 EXOC4 FAM114A2 FAM117B FAM149A FAM181B FAM228B FAM78B FBLN7 FBN1 FBN3 FBRSL1 FBXL8 FCRLB FEZF2 FGF1 FHIP1A FLVCR1 FOSL2 FOXE1 FRMD4A FSTL5 FUT9 GABBR1 GABRB2 GALNT13 GALNT2 GALNT9 GALR3 GBX2 GCNT2 GDA GDF2 GGA1 GIGYF1 GINS1 GLCCI1 GLI1 GLP1R GNA12 GNAI2 GNAS GOLPH3 GOLPH3L GPANK1 GPAT3 GPR108 GPR139 GPR158 GPR6 GULP1 GYS1 H4C11 HBQ1 HCN3 HDAC4 HDAC7 HES5 HFE HLA-DQB2 HLA-E HMCN1 HOXA7 HOXC12 HOXD10 HOXD13 HOXD9 HPS4 HS3ST1 HS3ST3B1 HS6ST3 HSPA8 HYAL4 IBSP ICE2 ICOSLG ID2 IDO2 IDS IER5 IGF2BP3 IGF2R IGSF9 IKZF3 ILF2 ING5 INIP INPP5E INPP5K INSRR IQCE IQCJ-SCHIP1 IQSEC3 IRAK1BP1 IRF8 IRX2 ITGA3 ITGA6 ITM2C JAKMIP3 JPH1 KALRN KAT6B KCNJ10 KCNN2 KCNQ1 KCNQ2 KCTD1 KDM2B KHDC1 KHDRBS2 KIF1A KIF26B KIF2A KIF4B KIFC1 KLF15 KLHL18 KLHL20 KRR1 KRT7 KRT8 LBR LDHA LDLRAD3 LHFPL7 LHX8 LIN28A LIN7A LMF1 LMO1 LMTK1 LRIG3 LRP6 LRRC14B LRRC7 LRRC8B LSAMP LTA LUZP1 LYG1 MACROH2A1 MAGI1 MAOA MAP1LC3A MAP4 MAPK8IP1 MARVELD1 MCIDAS MCPH1 MED11 MEIS1 MET METRN METTL17 MFAP3 MGMT MGRN1 MIDEAS MIEF1 MIS18A MLST8 MME MMP21 MOB3C MPDU1 MRPL21 MTARC2 MTNR1A MTUS1 MXD4 MYADM MYL12A NAA60 NAGPA NALF1 NAP1L4 NAPA NCOR2 NCR3LG1 NDE1 NDUFA13 NDUFS6 NEFL NEMP1 NET1 NETO1 NFATC1 NFIA NFIX NKX2-8 NKX3-2 NMU NOA1 NOP56 NOS1AP NOTCH4 NPAS3 NPY5R NR2E1 NTM NTN1 NTNG2 NTRK3 NUFIP2 NVL NXPH1 OBSCN OCA2 OLIG3 OR3A2 OR4C13 OR5M10 OTOP1 OTUD6B OVOL2 OXA1L PA2G4 PAEP PANK4 PAPPA PAQR6 PARN PATZ1 PCBP3 PCCA PCDHA1 PCSK1 PCSK4 PDE10A PDE1B PDE2A PDGFRA PDX1 PDZD4 PEBP4 PEDS1-UBE2V1 PER2 PEX3 PGRMC1 PHACTR3 PHC2 PHYKPL PIGN PIK3R1 PKHD1 PKM PKNOX2 PLAC8 PLEKHA4 PLIN5 PLPBP PLPP3 PMPCB PNPLA2 POLR1E PORCN POU4F2 PPDPF PPP2R5A PPP3R1 PPP4R3A PPY PRDM14 PRDM6 PRDM8 PRELID3A PRICKLE2 PROM1 PROX1 PRPF8 PRR12 PRRT1 PSTPIP1 PTPN11 PTPRN2 PTPRO QRFPR RAB27A RAB2B RAB40A RAB40C RAI14 RALA RALGPS2 RARA RASAL1 RASEF RASGRF1 RASGRP1 RASSF2 RAX RBFOX3 RCC2 REEP3 REM1 REX1BD RHOF RIMBP2 RNASET2 RNF135 RNF152 RNF220 ROBO3 RPA1 RPL13 RPL24 RPL29 RPN2 RPRM RPS14 RPS6KA3 RPS6KB2 RPTOR RRM2 RRP12 RRP7A RTN4RL1 RXRA SALL1 SALL3 SARM1 SBF2 SCGB2A1 SCN4A SCNN1B SDCCAG8 SDK1 SEL1L SEMA5A SEPHS1 SEPTIN4 SEPTIN7 SFXN5 SGCZ SGMS2 SH2B2 SH2D3C SH2D4B SH3KBP1 SH3PXD2B SHC2 SHOX2 SIL1 SIX3 SIX6 SLC12A1 SLC14A1 SLC19A2 SLC1A3 SLC25A2 SLC25A53 SLC26A1 SLC30A5 SLC37A4 SLC38A6 SLC39A3 SLC6A9 SLCO3A1 SLCO5A1 SLFN11 SLIT3 SLPI SMAD6 SMIM17 SMOC2 SNAI2 SNTB2 SORBS2 SORCS2 SORL1 SOX1 SOX3 SPART SPATA13 SPATA6 SPIDR SPOCK1 SPRY1 SRGAP3 SRI SRRM3 SRSF1 SSBP2 ST6GAL1 ST7 ST8SIA4 ST8SIA6 STK35 STOX2 STT3B STX16 SUOX SYBU SYNE2 SYNGAP1 SYPL2 TADA2B TAF1D TANC1 TAP1 TBC1D2B TBC1D7 TCAIM TCL1B TFG TGFBR1 TGIF2LX TGM5 TIA1 TLCD5 TLL1 TLR2 TMC3 TMC7 TMEM101 TMEM109 TMEM132C TMEM179 TMEM270 TMSB10 TNFRSF10D TNFRSF11B TNFRSF19 TNKS TNPO1 TNS1 TNXB TOMM40L TOP1MT TP63 TPCN2 TPM4 TRAF3IP2 TRAF5 TRAK2 TRANK1 TRAPPC12 TRAPPC6A TREML1 TRIB1 TRIL TRIM15 TRIM29 TRIM33 TRIO TRIT1 TRMU TRNT1 TRPA1 TSC22D2 TSGA13 TSPAN17 TSPEAR TSPOAP1 TTC22 TTC23L TTC34 TTC38 TTYH1 TUBA1C TVP23C TWNK TXNL4B UBAP1L UBASH3B UBE2E1 UBR2 UCP1 UGT1A5 ULBP3 UNC5D URGCP USP51 UVRAG VANGL2 VPS26C VPS8 VWA3B VWC2 WASF1 WDR46 WDR48 WDR5 WDR75 WIPI2 WIZ WNK1 WNT5A WNT8B WSCD1 WWP1 XKR6 XPO4 XRN2 ZFHX3 ZIC1 ZMAT1 ZMYM4 ZNF141 ZNF253 ZNF257 ZNF260 ZNF331 ZNF354B ZNF43 ZNF438 ZNF468 ZNF569 ZNF582 ZNF592 ZNF594 ZNF69 ZNF696 ZNF732 ZNF736 ZNF792 ZNF808 ZNF883 ZSCAN18 ZSWIM7

Column: 41598_2018_24755_MOESM2_ESM.xlsx-Sheet1-ABCB7
Caption: was moderately associated with dose of 56Fe ions (849 hypermethylated; 86 hypomethylated, p < 0.00**1**)  Supplemental Table 1
Genes (251): ABCB8 ABLIM2 ACTN3 ADAMTS20 ADAR ADARB2 ALKAL2 ANKRD7 AOPEP APCDD1 APOM ARHGAP25 ARL8B ARMC3 ASAP3 ATP2C1 B3GNT3 B9D1 BAAT BANP BIRC3 BMAL1 BRF1 BTBD2 BTNL2 C2CD5 CACNA1S CALCOCO1 CASZ1 CAVIN2 CCND3 CDC42EP1 CDC50B CFAP46 CFAP92 CHAC1 CHIT1 CLU CNOT6L CPT1A CRYBG3 CSGALNACT1 CTDP1 CTDSP2 CTSL CUX1 CYP2R1 DAAM2 DAPK1 DCAF5 DDAH2 DENND3 DES DLGAP2 DNAJB6 DNAJC5 DOK7 DPYD DUSP10 ECHDC1 EFCAB11 EGR2 EIF4E3 ELF4 ELFN1 EML2 EOMES EPB42 EPHB3 EPN2 ERN1 ETS1 EVX2 FAM90A10 FBLN1 FER FGF3 FMNL1 FNDC3B FOXD2 FOXF2 FRMPD4 FUNDC2 GALNS GALNT16 GALR1 GGTLC1 GPR83 GRAMD2B GRIN2A GRM4 GRM6 GRTP1 H2BW1 HAL HAPLN1 HERC3 HLA-DOA HOXB13 HOXB3 HOXB5 HOXB7 HS6ST1 HSPA12B ICAM2 ICOS IGF2BP1 IL4I1 IQCE IRS2 JPH1 KCNH4 KIF13B KIF4A KIF5A KLC1 KLK11 KRTAP5-11 LCE1A LDLRAD2 LDLRAD3 LHFPL6 LHX3 LMTK3 LSP1 LZTFL1 MAP2K5 MAPK15 METTL24 MOB2 MRPL3 MS4A6E MX1 MYCN MYO9B NAB2 NANOGNB NGEF NHSL3 NIBAN3 NKX2-6 NKX6-2 NLRP6 NPAS1 NPTX2 NRARP NRXN2 NSMCE2 NT5C3B NUTM1 NXN OR51B5 PANX1 PARD3 PCDHA6 PDE5A PDX1 PDYN PHLDB2 PKD1L1 PLEKHA7 PLPP4 PRDM2 PRKX PRMT7 PROCA1 PROKR1 PRSS57 PTGFRN PTH PTPN14 PTPN9 PTPRM PVALB RALBP1 RASA3 RBM47 RETSAT RGS9 RNF146 RPAP1 RPL9 RPS6KA2 SCNM1 SDK1 SERHL2 SH2B3 SHANK2 SIX1 SLC17A9 SLC19A1 SLC25A18 SLC35D1 SLC35G1 SLC38A7 SLC45A4 SLC6A5 SLC7A7 SLFN13 SMAD3 SNX6 SNX8 SORBS1 SORCS2 SORCS3 SPIB SPOCK1 SPR SRCIN1 SREBF1 SRP68 STK11 STX2 STXBP5L SULT1C3 SYBU TAPBP TBXAS1 TEX101 TEX13B TFPI TMBIM4 TMEM178A TMEM37 TMSB15B TMTC2 TMUB1 TNXB TPO TRAF3 TRAPPC4 TRH TSPO TSTD3P TTN TYMP UBE3C UBTD2 UNCX VAV2 VDAC1 WDR74 WIPF1 WNK2 WRAP73 XAF1 ZNF195 ZNF28 ZNF320 ZNF341 ZNF577

Column: 41598_2018_24755_MOESM2_ESM.xlsx-Sheet1-A1BG
Caption: was moderately associated with dose of 56Fe ions (849 hypermethylated; 86 hypomethylated, p < 0.00**1**)  Supplemental Table 1
Genes (889): AADACL4 AAR2 ABCA13 ABLIM2 ABR ABRAXAS2 ABT1 ACHE ACKR5 ACSF3 ACTBL2 ACTN1 ADAM2 ADAM32 ADAM33 ADCK2 ADGRA1 ADGRB1 ADGRB2 ADGRD1 AGAP1 AGO2 AKAP1 ALAS1 ALCAM ALDH3A1 ALG10B ALOX5 ALOX5AP ALPK1 AMOTL1 ANK1 ANKFY1 ANKK1 ANKRD11 ANKRD17 ANKS1A AP1B1 AP2A2 AP2M1 APOB APOOL ARHGAP23 ARHGAP25 ARHGEF1 ARHGEF6 ARIH2 ARMCX3 ARNT ARSI ART5 ASPG ATAD2B ATF1 ATF6B ATF7IP2 ATP11A ATP4A ATP5F1B ATXN7L3B B4GALNT3 B4GALNT4 B4GALT7 B9D1 BABAM1 BAHCC1 BAZ1B BCAS3 BCOR BEGAIN BEND3 BEX4 BICD2 BIN3 BIRC7 BLCAP BMP2K BMPR1B BMX BORCS7 BRINP2 BRMS1 BTNL8 BTRC C11orf21 C19orf25 C1GALT1C1 C1QTNF12 C1orf115 CA5A CABYR CACNA1C CACNA1H CACNA2D1 CACNA2D2 CACNG4 CACNG5 CADPS2 CALCOCO1 CAMK2G CAMKK1 CARMIL1 CARS2 CASTOR2 CASZ1 CATSPER2 CAVIN2 CBFA2T3 CBX1 CBX6 CBX8 CCDC12 CCDC121 CCDC188 CCDC28B CCDC40 CCDC57 CCNQ CD247 CD53 CD63 CD81 CDC42BPB CDC42EP4 CDH15 CDH22 CDHR5 CDYL CEPT1 CFAP161 CFAP46 CFAP58 CFAP77 CFC1 CHCHD10 CHCHD4 CHI3L1 CHLSN CHORDC1 CHRDL2 CHRM3 CHRNA2 CHRNA4 CIDEC CIRSR CLCN5 CLDN7 CLEC16A CLMP CLU CNNM3 CNTN4 CNTNAP2 COA1 COL1A2 COL5A1 COL6A1 COL9A2 COLEC10 COLEC11 COMT COPB1 COPS7A COQ8A COX14 CPB1 CPT1A CRACR2B CRADD CRKL CROCC CSMD2 CTBP2 CXCR4 CXorf58 CYBRD1 CYP27C1 CYP2D7 DACH1 DACH2 DACT2 DAZAP2 DCDC1 DCLK2 DCT DCTN1 DCUN1D2 DDR1 DDX54 DENND2B DEXI DGKH DGKK DIMT1 DIP2C DLG4 DLK1 DLL3 DMXL1 DNAH14 DNAH17 DNAJB6 DNAJC10 DNASE1 DNHD1 DOCK2 DOK3 DOK6 DSCC1 DTWD2 DUSP2 DVL1 DYNC2H1 DYNLT3 DYNLT5 DZIP1L EBF3 EBP EDN3 EFCAB11 EFCAB14 EGFLAM EHBP1 EIF3F ELF4 ELMO1 ELMO2 ELOVL2 EMX1 ENPP2 EP300 EPB41L3 EPB41L4B EPB42 EPHA4 EPHB4 ERBIN ERGIC1 ERI3 ERN2 ESPNL ETNK1 ETNK2 EVA1C F7 FAAP100 FAM163A FAM181B FAM20C FAM3A FAM50B FAM53A FAM53B FAM90A1 FANK1 FAT1 FATE1 FBLN2 FBRSL1 FBXL13 FBXO34 FGFR1 FGFR4 FHL3 FLRT2 FLVCR1 FLYWCH1 FMR1NB FN3K FNTA FOXK1 FREM2 FURIN GABBR1 GALNT17 GALNT9 GALR1 GAPDH GASK1A GCLC GGA3 GH2 GINS4 GLCCI1 GLI2 GLIS1 GLRA1 GMPR GNAQ GNL1 GNS GOLGA3 GOPC GOSR2 GP5 GPR132 GPR151 GPR18 GPR20 GPR45 GPR6 GRM4 GRM6 GSC GSE1 GTPBP4 GTSE1 GUCY2F GYS1 H2AC25 H6PD HAAO HACD3 HAND2 HAUS7 HAVCR1 HBM HDAC4 HERC3 HES5 HHIPL1 HIC1 HIKESHI HIP1 HIVEP3 HK3 HLA-A HLA-DPB1 HLA-E HLF HMGB2 HMGB3 HNRNPM HOXA11 HOXB3 HOXB9 HOXD10 HPCA HPCAL1 HSPB6 HSPBAP1 HTATSF1 HTT IBSP IDH3B IDH3G IDS IFT38 IGF1R IGF2R IGFBP2 IGFBP3 IL13RA1 IL34 IL6ST INPP5A INTS15 INTS4 IPMK IRX2 ISL2 ITGB4 ITLN1 ITPKB ITPRIP JAG2 JAM3 JAZF1 JPH4 JUP KALRN KANSL3 KATNAL1 KCNA1 KCNAB2 KCNH1 KCNQ1 KCNQ3 KCTD5 KIAA0825 KIAA0930 KIAA1549L KIF25 KIF26A KIFAP3 KLF15 KLHDC4 KLHL15 KLHL21 KLHL29 KLHL34 KLK4 KNDC1 KRT78 KRTAP5-11 L1TD1 LACRT LAMA2 LAMC1 LAMP1 LARP1 LARP4B LCE2B LDB2 LEUTX LGI4 LHFPL3 LILRB4 LIME1 LIMS1 LIMS2 LMAN1L LMAN2L LMF1 LMO1 LMO7 LMX1B LOC728392 LPAR3 LPAR6 LRP1 LRP2 LRP5 LRRC37A3 LRRC43 LRRC47 LRRC49 LRRC66 LRRC74A LRRC8C LRRFIP1 LRRK1 LRWD1 LSR LYG1 LZTS2 MAD1L1 MAEA MAFB MAMLD1 MAMSTR MAP1LC3A MAP4K3 MAPK10 MBD3 MBP MC5R MCC MCF2L MCM9 MCOLN3 MCRIP2 MDH2 ME3 MEAK7 MECOM MED24 MEIS2 MEX3D MGAT1 MGRN1 MICALL2 MICB MID1 MID1IP1 MLLT1 MME MMEL1 MMP11 MMP17 MN1 MORF4L2 MOV10 MPIG6B MRPL33 MSH3 MSX1 MT1A MTIF3 MUC4 MYH11 MYH14 MYL5 MYMK MYO16 MYO1C MYO5C MYT1L NAA10 NABP2 NADK NALF2 NAV2 NAXD NCOR2 NCR2 NDUFC1 NELL2 NENF NEURL4 NFATC2 NFIB NGF NHSL3 NIPA1 NIPSNAP2 NKX6-2 NLRP2 NOC4L NOTCH4 NPAS3 NPNT NR1D1 NR1H2 NRAS NSD1 NSG2 NSUN2 NTF4 NTHL1 NUDT1 NUP205 NXPH1 NYAP1 OBSCN ODAD3 OLFM1 ONECUT3 OPHN1 OR4K1 OSBPL5 OSBPL7 OSR1 P2RX5 P2RY1 P3H2 PABPN1L PACS2 PACSIN1 PALD1 PALM PAOX PAPSS2 PARD3 PARD3B PARP11 PARP4 PASK PATJ PBX3 PC PCBP3 PCCA PCDH1 PCDH19 PCDHA8 PCDHB5 PCDHGA3 PCNT PCNX1 PCSK6 PCSK9 PDE4A PDE4B PDE4D PDGFA PDGFD PECR PEG10 PENK PEX2 PGD PHC2 PHETA2 PHF13 PIK3C2A PIK3CA PITX2 PIWIL1 PLA2G4E PLAUR PLCD1 PLCH2 PLIN5 PLK4 PLPP4 PLTP PNMA2 PNPLA6 POLR2H POTEA POU3F2 PPFIBP2 PPL PPP1R14A PPP1R16A PPP1R16B PPP1R2 PPP1R3E PPP1R9B PPP2R2A PPP2R2D PPP2R5B PPY PRF1 PRKCZ PRKD2 PRKRIP1 PRLHR PRNP PRRG1 PRSS8 PRXL2B PSG9 PSMB6 PTCHD1 PTPN13 PTPRG PTPRN2 PTPRO PTPRQ PURA PXN PYDC2 R3HCC1L R3HDM1 RAB1B RAB30 RAB3GAP2 RAB40C RACGAP1 RAD18 RAD51C RAE1 RAF1 RANBP2 RAP1B RARRES2 RASSF7 RAVER1 RBFOX3 RBM17 RBM19 RBP3 RBP5 RBPJL RBX1 RCN1 RECQL5 RFPL4A RGMA RHBDF1 RILP RIMBP2 RIPK1 RIPOR1 RNASEH2A RNF19B RPE RPL19 RPL36A-HNRNPH2 RPLP2 RPS6KA1 RPS6KA6 RPTOR RRAS2 RUNX1 RUNX3 RXRA RYR2 S100A6 SCML1 SCN2B SCUBE2 SDK1 SEMA4D SEMA6B SERPINB1 SERPINB13 SERPINB6 SETD1B SFMBT2 SFXN5 SH2D4B SH3BP4 SH3GLB1 SHROOM4 SIAH2 SIK1 SIX3 SLC12A7 SLC16A3 SLC20A2 SLC25A1 SLC25A24 SLC25A26 SLC26A9 SLC29A2 SLC2A7 SLC36A2 SLC38A2 SLC43A3 SLC45A1 SLC45A4 SLC4A2 SLC4A4 SLC6A15 SLC6A6 SLC71A2 SLFN12 SMAD3 SMAD9 SMARCD3 SMIM14 SMIM29 SNAI2 SNED1 SNRK SNRPN SNTG1 SNUPN SNX29 SORCS3 SOX11 SOX14 SOX18 SOX2 SP5 SPAG17 SPDYE3 SPECC1L SPON2 SPTB SPTBN1 SPTY2D1 SRGAP3 SS18L1 SSBP3 SSC4D SSTR1 SSU72 SSX2IP ST6GAL2 ST6GALNAC2 ST6GALNAC6 STARD3 STAT5B STAU2 STIP1 STK10 STK32C STK38L STPG1 STRIT1 SULT2B1 SUN1 SUPT20HL2 SURF4 SUSD4 SVIL SYN1 SYNE2 SYNGAP1 TACC2 TACC3 TAF1B TAF3 TAF7 TAFA4 TANC1 TAPBP TBATA TBC1D22A TBC1D25 TBC1D9B TBCD TBCK TBXT TCAIM TCERG1L TCF23 TDRP TECR TECTA TEKT2 TENM4 TENT5C TERT TEX29 TEX30 TFCP2L1 TGFA THEM6 THRB TK1 TLX1 TLX3 TMC8 TMED3 TMEM190 TMEM240 TMEM74B TNN TNNT3 TNRC18 TNXB TONSL TOP1MT TOR3A TPD52 TPH2 TPRG1 TPSD1 TRA2B TRIB2 TRIM15 TRIM60 TRIOBP TRPA1 TSPEAR TTC5 TTC7A TTC9 TTLL12 TUB TUBB8 UBA1 UBD UBE2G2 UBE2V2 UBE4B UCHL1 UCK2 UGT1A3 UHRF1 ULK1 UNC45A UNC5A UNCX UPK1A UPRT URAD USP48 UTP14A UTS2B VARS1 VAX2 VCF2 VCPIP1 VDR VIPR2 VMA21 VMO1 VPS33A VSTM2A VSTM2B VSX2 VWA5B1 WAS WDR90 WEE1 WNT11 WNT9A WWC3 XIAP XKR6 YWHAH ZC3H7B ZCWPW1 ZDHHC11 ZFAND3 ZFR2 ZIC1 ZMYND11 ZMYND8 ZNF155 ZNF175 ZNF208 ZNF550 ZNF554 ZNF608 ZNF648 ZNF674 ZNF711 ZNF713 ZNF728 ZNF777 ZSCAN4 ZSCAN5A
